Paper: PMC8419226
Gene lists read by software from the paper's tables and supplementary files (Rummagene). Names were converted to human gene symbols, whatever the organism studied; row order is not kept.

Column: DataSheet_1.docx-0-Supplementary_Table_S1_Distinct_interleukin_family_genes; DataSheet_1.docx-1-Supplementary_Table_S2_Univariable_analysis_for_differently_expressed_genes_DEGs
Caption: 27 IL(R) family members with significant differences in LUAD were enrolled in this study (**Supplementary Table S1**)  Click here for additional data file
Genes (27): IL3RA IL33 IL20RA IL36RN IL31RA IL36G IL11 IL37 IL2RA IL1RAPL2 IL5RA ILF2 IL6 IL23A IL33R IL7R IL4I1 IL36R IL18R1 IL22RA1 IL17REL IL17C IL22RA2 IL20RB IL12RB2 IL17D IL17RD
